Paper: PMC6995393
Gene lists read by software from the paper's tables and supplementary files (Rummagene). Names were converted to human gene symbols, whatever the organism studied; row order is not kept.

Column: jcav11p1542.nxml--Splicing_type
Caption: for all the 66 splicing factors indicated 12 prognosis-related splicing factors in KIRC (Table **4**)  Prognosis-related splicing factors from univariate Cox regression analysisPCBP1hnRNPKKHDRBS1hnRNPA0RBMXKHDRBS3hnRNPUhnRNPMNOVA2HTRA2SF1hnRNPF
Genes (25): ADGRG1 AGBL5 CEP76 EPB41L5 FAM120C FARP2 GIT2 GK HHLA2 KIAA0930 METTL27 MMP12 MTERF2 PCSK5 RPL13A SLC25A37 STS TAF1D TEAD1 TIGD6 TMEM205 TMEM67 WDR6 ZFP2 ZNF415

Column: jcav11p1542.nxml--Splicing_factor
Genes (7): HTRA2 KHDRBS1 KHDRBS3 NOVA2 PCBP1 RBMX SF1
